Paper: PMC11135235
Source: Rummagene, which extracts columns of genes from supplementary tables. Genes are given as human symbols even where the study used another organism, and not in the table's order.

Column: bioinform_v3i1e32437_app1.pdf-0-Unnamed_0
Genes (42): ADD2, ADAM28, ALS2CL, ATP6V1A, ABAT, ASAH1, CASQ2, ASB4, ABCC8, AKAP11, ABHD10, ARHGEF9, CAPZA1, APC, ATP2B2, ALDH1A2, ARHGAP26, CACNA2D1, CACNA1D, CDC14B, BTG2, AOPEP, ARL1, ABCC4, ARHGAP29, APPL2, ADCYAP1, ACLY, ABCA6, ARL4D, APOBEC2, BTBD1, ACVR1B, CD2, CBFA2T2, ARG2, ADAMTS2, CADM1, ARHGEF26, BDH1, AGTPBP1, CCL21

Column: bioinform_v3i1e32437_app1.pdf-1-CDC42EP3
Genes (45): CRYZL1, CPD, DDX18, CITED2, ETV5, DDX10, CYB5R4, EPB41L5, CTNNA2, CIB2, CRLF3, CENPC, COX5B, ZFTRAF1, EIF2AK2, CDS2, CORO2A, CYP4F2, CDK5RAP2, CLCN4, EHD1, DCN, DHRS2, DBP, CDK18, CYP2U1, DHX40, CLN5, ERGIC3, EEF1D, DNASE2, ERAP1, DOCK10, CDKL5, DYNC2LI1, DUOX1, DVL2, DOCK5, EDN3, ERO1B, ENTPD3, COX11, DCC, CENPI, CLGN

Column: bioinform_v3i1e32437_app1.pdf-2-ETV7
Genes (45): HEATR1, FOXN3, GM2A, GNRHR, KAT2B, GNAQ, HGF, INA, HLF, EXTL1, KLF12, HMGN5, FRMD4B, FAM222B, IL11, GNS, GRPEL1, FOXJ3, GART, GTF3C3, INTS6, GNG3, IL12RB1, ITGAX, GLT8D1, GOLGA5, FLII, FECH, GSPT1, GSN, HADH, GABRG2, FOXL1, HSD11B2, FBXO7, GNAS, IKZF4, KLHL1, F5, ELAPOR1, HIPK2, IAPP, GRAMD2B, HNF4G, FGD6

Column: bioinform_v3i1e32437_app1.pdf-3-KLHL18
Genes (45): MAGED2, MYOG, LAPTM5, LMBRD1, LRFN3, LPXN, MAP2K6, NFATC2IP, MRPL3, MREG, NCS1, NPC1, LZTFL1, OXR1, NKX2-2, KLHL24, MCL1, SAXO6, MAP3K2, NRDE2, NENF, OLIG2, NRG1, MAML3, NXPE3, NR6A1, MET, LMAN1, NEBL, PADI2, MUSK, MTUS2, NR0B1, MPZL1, MAK16, OSBPL8, NBEA, MPHOSPH9, NIPSNAP1, MADCAM1, MIA2, LPAR3, NRCAM, NDUFA10, KLHL22

Column: bioinform_v3i1e32437_app1.pdf-4-PCDH7
Genes (43): PLAUR, PDGFRA, PEBP1, POU2F3, RAB2A, PDPN, PRKRA, RAC2, PPP1R13L, PGRMC1, PPP2R2A, PID1, PRKCH, PPP1CA, RANBP9, RAB30, PIGA, PFKFB4, PHF7, PTCH1, PTPRC, PDLIM4, PMAIP1, PTPN3, RAP1GAP2, PDX1, PPIF, PFKFB2, PDCD11, PCGF2, PTGES, POLR1E, PSIP1, PYY, PPP1R1A, RANBP1, PCMT1, PHACTR2, PSAP, PEX19, PLEKHA4, PIAS2, PNMA2

Column: bioinform_v3i1e32437_app1.pdf-5-RCAN2
Genes (43): RPS19, RYK, SH2D3A, SRSF1, SLC7A11, RCBTB1, SNTB1, STK17A, RRP12, SLC17A5, SIRPA, RHOBTB3, SDS, SLC25A36, SLC1A2, SMAD9, SDC1, SLC29A3, SLC30A9, SEMA3C, SIRT2, SEMA5A, SLC19A1, SGSM2, SEC24D, SH3BGRL, RELB, SNX13, SLC25A13, RNF6, SNX2, SRD5A1, SH3BP2, SCD, RWDD2A, RSL1D1, SERPINB1, SCAMP1, SMURF1, SPTBN4, RRAGD, SLAMF7, SEMA3A

Column: bioinform_v3i1e32437_app1.pdf-6-STMN3
Genes (44): TRAPPC13, ZFAND6, CCN4, TAF1D, TCEA2, TNFRSF10B, TEAD4, ZMAT4, TMPO, UNC93B1, TRADD, UFSP2, SYT13, SYDE1, WT1, YIPF2, TREML2, TMEM59, TYRO3, THRA, TSN, TNS2, TRIP10, TGFBR3, TBC1D5, TTLL4, UBL3, TRPC1, TACSTD2, TNFRSF14, WDR1, THBS2, TGM2, TRPM3, TBC1D19, VPS33A, VRK3, WASL, TLK1, WNT4, TMEM39A, SYNDIG1, TRAK1, TRIM37

Column: bioinform_v3i1e32437_app1.pdf-7-Unnamed_0
Genes (41): HGF, HSD11B2, PTGES, NCS1, CDK5RAP2, ABCA6, PDCD11, CD2, PDGFRA, FRMD4B, PDLIM4, PDPN, ETV7, NR6A1, CASQ2, HNF4G, ATP2B2, MET, MPZL1, PTPRC, MADCAM1, NFATC2IP, ADD2, IL11, POU2F3, BTG2, OLIG2, EEF1D, NRG1, POLR1E, IL12RB1, PLEKHA4, RANBP1, GART, ALDH1A2, RELB, MCL1, MYOG, RAC2, PADI2, ADAM28

Column: bioinform_v3i1e32437_app1.pdf-8-RRP12
Genes (25): TNFRSF14, TACSTD2, SDS, SIRPA, CCN4, SYDE1, TGM2, UNC93B1, SYNDIG1, TRIP10, SH3BP2, SRSF1, SMURF1, TRADD, SLC29A3, WDR1, WT1, SDC1, TEAD4, VRK3, SEMA3C, SLC1A2, SLAMF7, SH2D3A, THBS2

Column: bioinform_v3i1e32437_app1.pdf-9-Unnamed_0
Genes (41): HLF, ARL1, IAPP, CLN5, CTNNA2, DHX40, COX5B, CENPC, ABHD10, CACNA1D, CPD, ACLY, ATP6V1A, CLCN4, APPL2, ERO1B, GRAMD2B, COX11, ENTPD3, AOPEP, CYB5R4, FOXJ3, ARG2, ADCYAP1, ABAT, ABCC8, DHRS2, ARHGEF9, FBXO7, AGTPBP1, GTF3C3, FECH, AKAP11, BTBD1, APC, CLGN, GOLGA5, INA, HADH, EIF2AK2, CITED2

Column: bioinform_v3i1e32437_app1.pdf-10-KAT2B
Genes (44): SLC17A5, TMEM59, RCAN2, SCD, PTCH1, MAGED2, PRKCH, PNMA2, RAP1GAP2, NBEA, RHOBTB3, PGRMC1, PFKFB2, PRKRA, NKX2-2, TCEA2, NRCAM, LZTFL1, PHACTR2, NR0B1, SNX2, PSIP1, PEBP1, PTPN3, PIGA, SEC24D, NXPE3, SCAMP1, PEX19, TGFBR3, NEBL, SAXO6, RRAGD, PCMT1, RCBTB1, NDUFA10, SLC30A9, RNF6, MTUS2, SEMA5A, RWDD2A, RAB2A, SRD5A1, SH3BGRL

Column: bioinform_v3i1e32437_app1.pdf-11-TRAK1
Genes (8): TRIM37, TRPC1, UFSP2, ZNF148, TRAPPC13, TSN, ZFAND6, UBL3

Column: bioinform_v3i1e32437_app1.pdf-12-Unnamed_0
Genes (40): CDS2, CDK18, HIPK2, PFKFB2, PIGA, FLII, MAML3, DYNC2LI1, MUSK, DOCK10, PCDH7, CYP2U1, GNAQ, CBFA2T2, OXR1, ITGAX, CITED2, EEF1D, PDCD11, NPC1, NRG1, GART, AKAP11, ACLY, NEBL, FRMD4B, FGD6, HADH, MAGED2, IAPP, KLHL24, DOCK5, LAPTM5, ADAM28, ERAP1, MRPL3, CENPC, PDPN, CDK5RAP2, ABCA6

Column: bioinform_v3i1e32437_app1.pdf-13-PLAUR
Genes (26): SEMA5A, PTCH1, SMAD9, TGFBR3, TAF1D, ZNF280B, RANBP1, PPP1R1A, WDR1, TGM2, PPP1CA, RELB, TRAK1, TRPM3, TRPC1, SEMA3C, SNTB1, RAB30, SLC1A2, SEMA3A, RRP12, PRKRA, PSIP1, PPP1R13L, PLEKHA4, TEAD4

Column: bioinform_v3i1e32437_app1.pdf-15-Unnamed_0
Genes (5): ACLY, PIGA, CITED2, PRKRA, TGFBR3

Column: bioinform_v3i1e32437_app1.pdf-16-Unnamed_0
Genes (25): PTCH1, TEAD4, NEBL, PDCD11, RELB, RANBP1, IAPP, TGM2, SLC1A2, RRP12, AKAP11, PLEKHA4, SEMA3C, TRAK1, CENPC, HADH, PDPN, SEMA5A, PSIP1, WDR1, MAGED2, EEF1D, PFKFB2, GART, TRPC1

Column: bioinform_v3i1e32437_app1.pdf-17-Unnamed_0
Genes (41): NBEA, CAPZA1, GM2A, GNAQ, ASB4, FRMD4B, CDC42EP3, HGF, ARHGEF9, EPB41L5, KLHL22, FGD6, ASAH1, LMBRD1, CDK5RAP2, ERGIC3, ETV5, MAP3K2, CRYZL1, HMGN5, ARL1, CDC14B, CBFA2T2, EEF1D, ARHGAP29, GNAS, GTF3C3, DCN, MCL1, ATP2B2, MAML3, BTBD1, HSD11B2, DDX18, ARHGEF26, CDKL5, MPHOSPH9, MAK16, GSPT1, DOCK10, APC

Column: bioinform_v3i1e32437_app1.pdf-18-NPC1
Genes (39): TLK1, SGSM2, NRG1, SYT13, PFKFB4, ZNF358, PDGFRA, PADI2, CCN4, TACSTD2, SLC7A11, PHACTR2, TRAK1, SNX13, ZNF148, PSIP1, SCAMP1, PTPRC, SLC25A36, ZFAND6, SEC24D, STK17A, UNC93B1, TTLL4, RAB2A, PFKFB2, SDS, PCMT1, PCGF2, VPS33A, PPP1R13L, TSN, RHOBTB3, OXR1, PDLIM4, SLC1A2, PCDH7, NR6A1, SERPINB1

Column: bioinform_v3i1e32437_app1.pdf-19-Unnamed_0
Genes (27): ARL1, RHOBTB3, SLC1A2, TRAK1, ZNF148, UNC93B1, PCMT1, SDS, NBEA, BTBD1, ZFAND6, HSD11B2, ARHGEF9, CDK5RAP2, APC, NRG1, SEC24D, PDLIM4, SCAMP1, TSN, PSIP1, CCN4, RAB2A, EEF1D, PFKFB2, PADI2, PHACTR2

Column: bioinform_v3i1e32437_app1.pdf-20-Unnamed_0
Genes (8): ATP2B2, TACSTD2, PTPRC, MCL1, PDGFRA, NR6A1, FRMD4B, HGF

Column: bioinform_v3i1e32437_app1.pdf-33-Gene_Symbol; bioinform_v3i1e32437_app1.pdf-35-ID
Genes (16): CDK5RAP2, PCDH7, GNAQ, MAML3, SLC1A2, FRMD4B, NRG1, PFKFB2, ARHGEF9, EEF1D, TRAK1, OXR1, CBFA2T2, NPC1, PSIP1, FGD6

Column: bioinform_v3i1e32437_app1.pdf-42-Gene
Genes (13): MAML3, PCDH7, PSIP1, NPC1, GNAQ, PFKFB2, FGD6, OXR1, CBFA2T2, EEF1D, FRMD4B, ARHGEF9, NRG1

Column: bioinform_v3i1e32437_app1.pdf-45-NRAS_AKT2
Genes (6): NRAS, EZH2, TLR4, CCND1, RPIA, AKT2
